Gene lists read by software from the paper's tables and supplementary files (Rummagene). Names were converted to human gene symbols, whatever the organism studied; row order is not kept.

Genes (21): ACTB ACTL6A ACTL6B ARID1A ARID1B BCL6 BCL6B DPF1 DPF2 DPF3 SMARCA2 SMARCA4 SMARCB1 SMARCC1 SMARCC2 SMARCD1 SMARCD2 SMARCD3 SMARCE1 SS18 SS18L1
Column: JCMM-29-e70348.nxml-TABLE_1-cBAF

Genes (18): ACTB ACTL6A ACTL6B ARID2 BCL6 BCL6B BRD7 PBRM1 PHF10 SMARCA2 SMARCA4 SMARCB1 SMARCC1 SMARCC2 SMARCD1 SMARCD2 SMARCD3 SMARCE1
Column: JCMM-29-e70348.nxml-TABLE_1-PBAF

Genes (14): ACTB ACTL6A ACTL6B BCL6 BCL6B BRD9 SMARCA2 SMARCA4 SMARCC1 SMARCD1 SMARCD2 SMARCD3 SS18 SS18L1
Column: JCMM-29-e70348.nxml-TABLE_1-ncPBAF

Genes (12): ACTL6A ACTL6B ARID2 BICRA BICRAL PHF10 SMARCC1 SMARCC2 SMARCD1 SMARCD2 SMARCD3 SMARCE1
Column: JCMM-29-e70348.nxml-TABLE_1-Alisa

Paper: PMC11710939
